Source: Rummagene, which extracts columns of genes from supplementary tables. Genes are given as human symbols even where the study used another organism, and not in the table's order.

Genes (2155): CCNG1, SLC25A5, ERGIC2, SDCBP, GTF2B, DYRK2, SPOP, DUT, EIF2S3, FAM204A, CRLF3, FURIN, SOCS1, MORC3, RNF187, PFDN6, CHST12, PLPBP, SAMSN1, GNLY, MTLN, CAPZB, TSHZ2, RDH14, RER1, TPST2, ITK, MAPRE2, PDE3B, NDUFB6, DNAJC8, PRRC2C, RPL7L1, CHMP3, NDUFA3, GRPEL1, MSL3, GFUS, CANX, CASP8, REG4, LRP10, MICOS13, CXCL1, APOLD1, ANKRD44, KPNB1, TMEM140, MRPL32, HMGN3, PDCD10, RPS12, CYCS, STX5, MT-ND2, CCNL1, BEX4, PARK7, CLK1, RPL13A, CHMP1B, RNF139, PDCD6, NICOL1, TLK1, SMDT1, RSAD2, SLX9, GZMM, MLX, PAK2, SUPT4H1, SRSF3, SBNO1, MX1, ZPR1, THEMIS, BCCIP, EI24, RBMS1, SNRPC, NSD3, IMP3, PRNP, ITFG2, PNISR, ZBTB35, GPI, TRAM1, PDIA6, PRDX1, DUSP2, NOL8, LITAF, RICTOR, SELENOM, DIMT1, DGUOK, CBX5, ZNF593, CSNK1G2, HEBP2, CFLAR, CPNE3, FTH1, RNH1, USF2, PSMC5, VAMP5, SAP18, PRDX6, SLC2A3, TMEM219, GCLM, ZNF101, CLIP1, ABLIM1, EIF3F, OSBPL8, FAM53C, PSMB3, CHCHD2, NUCB1, KGD4, GNAS, FDPS, PLSCR1, ENY2, DYNLT3, PDCD2, IFIT5, SAR1A, MBP, CNPY2, LAPTM4A, HMGB1, RNF5, PIGP, CARS1, RPS3A, SMC1A, CSDE1, CSTB, SPTY2D1, TTC1, MYO1G, RNF181, DPY30, RALA, DMAC1, DKC1, PSME1, ITM2B, H3-3B, TMSB4X, ZNF302, OAZ1, RANBP2, ARHGEF3, LBH, IK, ARID4B, ATRX, TAPBP, ZNF106, PPP1R18, PSMA3, LY96, ATP6V1G1, ZNF644, FBXL15, ARMH1, CDC42, DGKA, CXCL5, MRPL51, SCML4, CCDC59, METAP2, GNG5, MRPL20, STAT6, NDUFV2, RGS10, SERPINB1, RNASET2, SNRPE, HNRNPK, IFNAR2, GIMAP7, PHF5A, GRK5, C1QBP, NLRC5, AURKAIP1, STX16, C15orf40, IER2, TMEM256, SUMO3, ATP5MK, MOCS2, TESPA1, GPR171, MRPS23, HLA-DRA, BAG1, TRMT112, LGALS3BP, GBP4, SEPTIN6, TPT1, UBE2L6, PPP2R5C, RAC1, LRCH4, ECHS1, CACYBP, CXCL2, IRF2BP2, TMEM123, NDUFA6, IL10RA, MT-ATP6, MAPK1IP1L, EVI2B, FOXP1, HNRNPH1, PNKD, EEF1A1, RPL30, ARL4A, USP1, SMIM12, ODC1, BEX2, CAST, DDX18, ADAR, PPP1R12A, UBXN1, CLEC2B, SELENOT, LRCH3, HSP90AB1, ERP29, DDT, NRBF2, LYRM7, VSIR, CD55, SURF4, RBX1, TMCO1, DNTTIP2, RETREG2, URI1, NOL7, KIF20B, LRRFIP1, ALOX5AP, MT-CO2, TMEM245, GSTO1, HIVEP2, HNRNPA2B1, DDX21, ZNF394, NKAP, GNAI2, TMBIM6, NMI, RRP15, SKAP1, COX5A, EML4, PTGER4, COX4I1, RAB22A, DNAJC21, CAMTA1, USP16, ANKZF1, ZNF791, RPL39, STK4, MYL12A, PHAX, CYC1, PTPRC, CTDSP2, LST1, MYL12B, GSTP1, VPS29, STK17A, TMEM160, RPS24, YY1, GPR132, CDC123, DDIT4, SRPK2, MAT2A, FGFR1OP2, ITPKB, ELK3, SF3A3, LRRN3, APH1A, TPM3, TIMM10, MTERF4, KIF2A, SNRNP40, TNRC6B, MARCHF6, PRP4K, FYB1, TWF2, U2AF1, PTMA, TIMM9, PSMD2, CLIC1, RAB11A, OCIAD1, ACTB, ADD3, G3BP1, DENND2D, AARSD1, TMEM230, LACTB, PPM1K, SLC71A1, RAN, TMC8, TNFRSF1B, SIK1, NDUFA1, EIF2AK2, TRNT1, CBX1, RNF213, SRFBP1, MZT2B, RACK1, WDR43, ANTKMT, NUP50, SHFL, PNN, ARL2, GGNBP2, CA6, USP11, ETF1, STT3B, PIH1D1, CD74, NDUFC2, NUDC, PLGRKT, PRMT2, EIF5, EIF4G2, SRGN, PFN1, TNFSF10, IL2RG, UTP18, MYH9, RNASEH2C, THOC2, KLHL24, PSMB6, PRR13, MT-ND4, DNAJB9, CKLF, GABARAPL2, IFI27L2, PIK3CD, AIP, ORMDL1, RAD50, ZNHIT1, ATXN3, SDHA, TRIM27, TMEM106B, STOML2, CHMP5, USP15, RSL24D1, TMED9, TRAPPC6A, SRSF9, EMC7, DHX36, UPF3A, CHCHD10, ICOS, GMFG, COX5B, BAZ2A, TM2D1, CYB5A, S100A4, RNASEH2B, SBDS, PHF20, NFATC2IP, NDUFAB1, MED11, TAP1, CCL3, GPCPD1, TUBB4B, VAMP2, TLE5, POLR2J, ZBTB43, HERC5, HLA-DPB1, SLC39A10, RBM14, ACIN1, EIF4A3, MRPL47, TNFRSF14, PSENEN, IKZF1, SPTBN1, HIF1A, JOSD1, CCT3, MRPS10, DENR, CHCHD1, CTSA, ANP32B, OXLD1, WTAP, MRPL43, EZR, ANXA1, PRPF6, SMARCC2, EIF1, HSPH1, FUBP1, CD8A, RAD23A, RBBP7, LSP1, LAT, MDM4, ELF1, CCT8, GABARAPL1, MRPL19, ARF1, PWP1, HNRNPA1, NCK2, HMGXB4, CXCR4, GADD45A, RGS2, ANKRD36, SNX17, OSTC, NUCB2, NOB1, MORF4L1, TBCA, SNAPC5, SCAND1, HLA-E, CLK4, NASP, ETFB, COPB1, CITED2, RPSA, EIF5B, PHF3, SYTL3, DNPH1, IPCEF1, PHF14, CCDC107, MKKS, DDX27, CD59, CAPZA2, GBP2, APBA2, POLD4, REX1BD, NCF1, TYROBP, RSRC2, SNX3, SELENOK, CCSER2, NDUFAF8, CDK2AP2, CARD16, GIMAP2, AHSA1, MYCBP2, RBIS, HERC6, SMAP2, STUB1, ATRAID, NAA38, NAP1L1, ELAVL1, C8orf33, SSNA1, CCT5, GPANK1, RESF1, SRSF5, CBX7, THYN1, GRAMD1A, ZBED11, POLR1H, PLAC8, PIN4, GTPBP4, EBPL, NDUFB2, EIF4E, PGRMC2, SNF8, COA5, SRRM2, GADD45GIP1, SPAG7, CORO7, SPATA13, UBE2I, MAP3K2, RBPJ, SAMHD1, HCLS1, RSBN1L, CD164, PSMC4, ANKH, NME3, COPZ1, NKTR, GPATCH4, DYNLRB1, R3HDM4, FUNDC2, TYMP, RPP25L, TMEM147, SNN, DDX1, ATF6B, DDIT3, BACC1, HEXIM1, NSD1, COX17, TIMM8B, TSPYL1, POU2F2, CFAP97, EIF1AX, ARPC3, NAA20, ATP5F1D, CD3E, TIMM17B, PAPOLA, MIF, MPRIP, POLR2L, NCOR1, SNX9, BIRC2, RPS27, XRRA1, RASGRP2, ODF2L, PIP4P1, DNAJC2, SIRT7, UBE2D3, TSPO, ARHGAP30, DCP1A, MT2A, EIF3L, TMEM204, NKG7, AHNAK, BRD7, VPS28, DBF4, MAPRE1, ATP5PF, MRPS7, EIF4A2, LAP3, IL1B, PCGF5, TM9SF3, CHD3, GPBP1, SRSF2, SNRPD1, CALM1, PDE7A, YIPF4, LYSMD2, SAT2, REL, IFIT1, FHIT, UCHL3, USE1, SERF2, LSM10, UBE2V2, RPAP2, SKP1, EDF1, DDX17, INPP4A, UBL3, STAT4, SNRK, RELB, CHMP7, TMEM243, SRSF4, TPP1, CLEC2D, RBCK1, SMC3, UCP2, VPS4B, BNIP3L, TGOLN2, UQCRFS1, METTL23, SNRNP27, SEC11A, UBQLN2, IMPDH2, NMT1, RPL27, ATP5PD, UBE2A, PUM3, BAZ1B, DDX5, DDRGK1, MRPS33, ESF1, STAG2, ARPC2, SRP19, WIPF1, YDJC, CKS2, RHOF, STK17B, DGKZ, RASGRP1, RGCC, SNRPD3, ETHE1, NDUFB10, TXNL4A, PABPC4, EMD, SC5D, PRDX3, IL7R, ECHDC1, CMTM7, XPA, TUBA1A, ZFP36, AP1S2, SAT1, OXNAD1, GRIPAP1, RPL36A, RALBP1, ELOC, CGGBP1, ATP5MJ, APOL3, PSMB7, MGAT1, LYPD3, GLG1, HNRNPA0, CELF2, PIK3R1, SYAP1, TMEM203, SEC61G, HERC4, LAMTOR2, EIF4B, TMEM59, SLC39A8, GMCL1, JAK3, ZNF331, RAPGEF6, MYLIP, TTC19, RPS4Y1, NABP1, FOS, NELL2, KNOP1, TXNDC12, HMGB2, POLE3, ZNF766, HSPA5, SOD1, RTF1, LNPEP, POLR2A, RPL31, UBAC2, VASP, ZNF33A, SPEN, SMIM11, SDCCAG8, SP110, MT1E, CEBPB, ST3GAL1, DDX46, YAF2, ARHGAP9, RPA2, C11orf58, HLA-A, SRI, ESD, TPRKB, TXNL1, APOL2, TGIF2, BTN3A2, ZRANB2, ZNF581, TXNDC9, PTPRCAP, NSL1, INSIG1, EIF6, DNAJA1, GALNT11, WBP11, FKBP5, SEC11C, P2RY8, PEBP1, ARF4, TNFAIP3, DDX24, EEF1D, CASP4, CD52, MAT2B, NUB1, UBL5, LAGE3, TGS1, COPS2, LAPTM5, TGFB1, TTC14, ERICH1, SRSF7, EIF2S2, PTPRE, BST2, ZFAND5, RPL37, SEMA4D, ABTB1, NECAP2, TOMM22, TBL1XR1, MX2, SON, AP2S1, HNRNPF, ISCA1, ARGLU1, WSB1, ABHD3, GLIPR1, ATP5F1C, XAF1, CD7, LMNA, CD320, PTP4A1, GIMAP6, RBM6, SLC25A39, RBM23, IMP4, MARCKSL1, HAT1, IRF7, STAT2, HPCAL1, ACTN1, ARPP19, PLEKHO1, HAPLN3, RPLP0, CLPP, NHLRC3, PGAM1, RNF126, MRPS34, MRPL52, MRPS5, ING4, MITD1, MRPS14, CORO1A, NUDT5, RBL2, N4BP2L1, GRB2, ALDOA, BRD2, BTG1, TSPYL2, ELL2, ANAPC11, YIPF5, FXYD5, CCND3, MGAT4A, TRIM69, ZC3H8, NEDD8, RNF166, PIGX, LCP1, PDE4D, NOP56, TMF1, CSK, GPX4, SSRP1, RBM17, ARRDC3, ARL4C, NENF, SDAD1, ANKRD17, IL1RN, P2RY10, ATF4, MCL1, BIN1, ROMO1, THEM4, NPC2, SIRAL2, ITGB3BP, ZNF292, PHB1, PPP1CB, TMC6, REXO4, EBAG9, MDH2, NSMCE3, ZNRD2, RNF130, ERLEC1, TAF9, JUNB, C2orf68, NDUFB7, BCL2A1, PARP1, SH2D3A, YME1L1, GNG2, SORL1, RPS6, LINS1, NDUFA8, CDK4, MT1G, GBP3, MAGED2, IRF2, SRP9, SNAPIN, GTF2H5, TRIM56, ATP5MF, MED10, TERF2IP, PRPF40A, ABRAXAS1, TOMM40, FNTA, ZDHHC12, ADK, SERPINB9, CD99, NELFE, DRAP1, NFKBIA, PITPNC1, UQCR10, VPS35, CCL4, PTGES3, NUCLEOLIN, PARP11, PLAAT4, SP100, TRAF3IP3, FNBP1, RAB5IF, PPIB, RPS4X, MOB1A, RNF138, PSMB4, POLR2B, TOMM7, SERPINB6, LY6E, PTPN4, GLOD4, HP1BP3, TMEM126B, MICOS10, KDM6B, SIPA1L1, CAPZA1, RARS1, MAL, CRIP1, CYSTM1, DPP7, UBALD2, MT-CYB, ANXA2, NDUFS2, GTF3A, EPC1, BANF1, MRPL15, RORA, ATP5ME, UQCRH, COX6B1, GTF3C6, CALCOCO2, ZNF638, RPL15, KDSR, PRKCA, RPSA2, SFT2D1, PSMD11, STN1, SEPTIN9, SARAF, ORAI2, FKBP8, ANP32E, POMP, LRIF1, ATOX1, MEA1, TAF4B, BCL7B, AZI2, USP33, MCUB, GIMAP5, CISD2, UBE2G2, RABAC1, ISG15, SEC14L1, IFI16, PYCARD, OPTN, ARLN, SLC25A45, RPL17, MRPL18, CDK11A, YWHAZ, PET100, TMEM208, SDHD, CLN8, BCLAF1, PRKACB, ACTG1, ORMDL3, PSMB10, SNRPB2, SUN2, NAA10, MED30, TUBA1B, ID3, AKAP13, LENG8, JMJD1C, KLF6, GAPDH, PTP4A2, SLC38A2, LPIN2, PITHD1, TM2D3, CDV3, DDX39A, CMPK2, LEPROTL1, CISD1, UBE2L3, SMARCA5, RPS7, PNRC1, CCR7, AMD1, MED21, PRKCB, HSPA9, NME1, YBX1, NDUFS5, SS18L2, PPDPF, TMEM223, CREM, PSMB9, HIKESHI, ISCA2, BCL2, MT-CO3, SURF1, CD37, RSRP1, PRKCH, RNPS1, PRPF31, SYNRG, ZFP36L1, DOCK8, EIF3D, ZBTB20, VPS36, CCNC, POLE4, MPG, FAM162A, TMEM14B, RNF149, ZEB1, IFITM3, MAST4, VPS37B, HSPA8, SRSF1, SELL, JAGN1, HECTD1, AFF4, TMED10, PYURF, CYTH4, HSPB1, ZC3H7A, TXNDC17, NOP58, GCHFR, COX8A, OAS3, RBMX2, GNPDA1, RABGAP1L, CCDC28A, OAS2, NDUFC1, ZBTB44, TKT, FLT3LG, RAB10, NARF, OGA, PHPT1, PKIA, MBNL1, ACTR2, TRA2A, TMA7, TMEM50A, CHMP2A, HSBP1, RIC3, TRIM14, RILPL2, ZNF75A, CSNK1A1, XRN1, UPP1, EPSTI1, FUS, S100A6, DBNL, SMCHD1, POLR2H, TMED2, EXOSC1, HCST, SPCS2, RCSD1, MYADM, HNRNPD, PSMD8, SH3YL1, MYC, ISG20L2, RIF1, RNF145, SRM, EIF4G1, PRKDC, ATM, CIRBP, RAB5C, PSMD4, SLC3A2, KTN1, SELENOS, PTPN7, LPXN, TIMM10B, HNRNPUL1, RANBP1, CCDC25, COMMD8, GSTK1, PPP1R15A, BLOC1S4, DCAF7, AAK1, STAT1, CNIH4, HADHA, NSMCE1, DCTPP1, MT1F, ATG3, IL32, MAD1L1, TRIP11, PRKCSH, CCL2, EPRS1, GTF2I, IFITM1, ANAPC13, B2M, COA1, PA2G4, CNOT6L, CHD2, BAZ1A, MRPL34, IFIT2, H3-3A, ACAP1, CEP135, CENPC, COPS3, PDCD5, COA4, STMN1, YWHAQ, CD27, UBA2, SNRPG, EIF5A, CSNK2B, CLNS1A, KDELR1, CD6, SF3B1, PRXL2C, CASP1, SFPQ, PARP14, SUMF2, FIS1, H1-10, SNX6, POLR3GL, ING3, ARPC1B, CUTA, MTIF3, SKIL, PHLDB3, DAD1, ABCE1, PKM, RPS27L, B3GAT3, IL16, BPTF, XRN2, SVIP, FTL, DYNLT1, LGALS8, ARL14EP, COXFA4, CFAP36, SYNE2, ACADM, TPM4, SRSF6, GLRX3, MAP7D1, AKR1B1, TBC1D10C, SUMO2, RPS6KA3, CBLB, PSMB1, METTL26, CCZ1, WDR54, CCNH, PCBP1, NFE2L2, OST4, ATP8A1, WDR74, TPR, PRDM2, DNAJC15, PAG1, RAD21, MVP, NDUFB4, EIF4A1, HMG20B, BATF, FOXN3, CEBPZ, POLR2G, TIMP1, PSME3IP1, NOC3L, SQSTM1, DNAJC19, LYZ, CYTIP, BTN3A1, USP47, KARS1, MRPL50, TUSC2, IFI35, CDC42SE2, MEAF6, RASSF5, PRR7, LAYN, ENO1, MOAP1, KLHDC3, NIFK, PAICS, ZC3H13, SESN3, RGS1, COX16, NHP2, MTCH2, B4GALT1, DHPS, RBM25, PSMC3, EEF2, NDUFB3, CDC26, IDS, DEK, TNFAIP8, FAAP20, BICDL1, TAGLN2, TANK, S100A11, NUDCD2, MDH1, HSD17B11, COXFA4L3, NDUFS8, MRPL14, ANAPC16, ITGB2, NDUFS7, ARFGAP2, GHITM, USP3, MRTO4, SCP2, HTATIP2, ARL6IP5, UBE2D2, PAXX, IFNAR1, BIN2, EBNA1BP2, IFI44L, CDC42EP3, NDUFA11, DNAJC7, C1orf162, SLC8B1, MT-ND4L, PSMB2, SELENOH, SUZ12, ERBIN, JUN, TAGAP, NANS, FCER1G, BBX, TPI1, TRABD, KMT2A, ZFP36L2, SSBP1, S100A10, EMB, BRI3, CARHSP1, S1PR1, FKBP3, FLOT1, ATP6V0B, HSPD1, SEPHS2, A1BG, NDUFA2, ATP5MC1, CBX3, CCDC88C, LPIN1, LEF1, YWHAB, ELOB, ZNFX1, STRAP, CCDC90B, CRK, KLHL36, HNRNPC, CTSD, BTG2, LSM3, DDX3X, XRCC5, ZNF207, MZT2A, RBM39, BRIX1, CNDP2, GBP1, TCF25, RBM38, YPEL2, RBM8A, LMAN1, TRAPPC1, KRTCAP2, RPA3, ICAM3, ZNF267, TSC22D3, VAMP8, LAMTOR5, PURA, ARHGDIB, PDIA3, MPLKIP, SLBP, BACH2, CHMP4A, PSAP, RAP1B, MYL6, HBP1, SNRPF, ATP2B1, HIGD1A, MAX, N4BP1, CHD4, PSMD9, ZMYM2, ATXN7, CD53, CHCHD5, DNAJB6, ALG13, GGA1, RPS3, HERPUD1, PPP1R3E, RRS1, ARID5A, PSMA1, MRPS6, CNP, ERO1B, SURF2, EIF3J, CCDC66, PRKX, DUSP1, ZNF224, IFI44, SPCS1, ITGAE, ZMAT2, CALM3, WDR83OS, ABRACL, C14orf119, IRF9, GCC2, HMGN2, NCBP2, PSIP1, JTB, UFL1, EEF1E1, NR1H2, PSMA7, EEF1B2, PPP2CA, WHAMM, RNF125, PPP1R2, HGSNAT, ZKSCAN1, CDKN1B, EXOSC8, DEAF1, DDX6, TZMP1, ZC3HAV1, MT-ND1, RPL34, ATP5F1A, CCT2, NGDN, MAF1, RBM3, CHD1, LYAR, HSP90AA1, NXT1, HBB, CNBP, NSFL1C, KRCC1, SRPRB, C16orf54, COPE, RPL35A, KRAS, SLC36A4, NOSIP, CHURC1, CTDNEP1, PYCR2, ZAP70, TAF1D, OAZ2, ANXA11, TBCB, PSMB8, FOSL2, S100A9, DCK, TMEM134, SH2D1A, BIRC3, GADD45B, RPL9, TLE3, PPM1G, COTL1, TMSB10, ORMDL2, VPS13C, ADH5, SET, MRPS12, GYPC, SLC30A7, JMJD6, MRPL22, CCDC69, BLOC1S2, TSTD1, MSI2, TBC1D15, FGD3, APOL6, ARL5A, DCXR, PLP2, SLC25A36, ANKRD49, C12orf57, SERINC1, CD5, KMT2E, DAZAP2, YBX3, ANXA2R, LGALS1, C9orf78, IDH2, NT5C3A, OCIAD2, IRF1, BUD31, CFDP1, HM13, RPS16, ZFP14, PFDN4, LSM4, JUND, HECA, COX7C, IGBP1, HNRNPL, PPP4C, OAS1, TSPAN32, HSP90B1, CALR, RFTN1, DNAJA2, POLD2, TMIGD2, BEX3, MTFP1, TTC39C, BRK1, EMP3, LYRM2, TNRC6C, PPIE, SEC61B, AKR1A1, EEIG1, PRDX5, CYBA, VKORC1, YPEL3, MRPL17, TRADD, NOP10, NKAPD1, FKBP2, PDK1, TOP1, ANKRD11, TNRC6A, PAFAH1B1, IFRD1, TLE4, HBS1L, FOSB, CDC37L1, MRPL33, SNX2, DNAJC4, EID1, PDCL3, PHF1, GDI2, ID2, CD44, TMEM63A, ABHD17A, NFKBIZ, GLRX, SETX, CSRNP1, EIF3H, GIMAP4, UQCC2, DNPEP, SRP14, NFKB1, MRPS31, PMF1, FBLN5, RAD9A, TRMT13, PNPLA8, NINJ1, BRD3, CREB1, NDUFB5, TMPO, IRF3, KXD1, TAX1BP1, TNFRSF25, LETMD1, GOLGB1, HIGD2A, PSMG2, S100B, ACTR3, AKIRIN1, RHOA, SIGIRR, SHPRH, HAGHL, POLR3E, KPNA2, ARL6IP4, SSH2, TRABD2A, UQCRQ, HNRNPU, GNL3, SDHC, RPL4, MRPS18C, CTSW, HSPE1, MT1X, UGP2, GNL1, PDAP1, HINT2, RNF11, PPIL4, ARPC5, VTI1B, ARF6, CCT6A, CAMK4, RCAN3, ANP32A, TMEM179B, H4C3, IFRD2, N4BP2L2, MTRFR, KLF3, UBB, RWDD1, INTS10, ZC3H15, RAB7A, MLEC, CXCL8, CXCL3, PDE4B, LARP1, TUBA4A, H2AZ2, TMX1, PBXIP1, PSMD13, IFT25, RSRC1, KDELR2, DOCK10, FYN, METTL5, TNIP1, APRT, DTX3L, ARRDC2, PER1, IDI1, RFC1, LAMTOR1, SCML1, PGK1, TRIAP1, TXNIP, PCMTD1, GSPT1, PIM3, NR4A2, VMP1, MPC2, NAE1, LAMTOR4, HELZ2, TAOK3, ARHGAP15, RPLP1, GSDMD, BLOC1S1, RASA3, MANF, SNAP23, ARHGEF1, CARD8, SETD2, ZNF37A, RNMT, ATF7IP2, BAX, TSLIG1, SAFB, ARAP2, MT-CO1, THAP11, TSSC4, CREBRF, ATP5MC2, MYDGF, UBE3A, BLOC1S6, SH3KBP1, CUEDC2, BBLN, PLK3, CCM2, IFT38, TIMM13, S100A8, VDAC3, TCF7, USP36, MRPL36, SMARCC1, RPL5, UBTF, LUZP1, ARHGAP45, LDHA, COX7A2, ISG20, LETM1, FBXW5, CIAO2B, PSMB5, DCTN6, EMG1, WDR33, ECH1, FAM107B, TECR, TMEM259, CHRAC1, CCDC12, NAP1L4, MGST3, MRPS21, RPS21, CEBPZOS, CFAP20, COA3, SYTL1, PCSK1N, UBE2B, MYG1, PITPNB, POLR1F, LBR, PSME2, TARS1, DPH5, PHIP, VBP1, MRPS15, MORF4L2, ETS1, ANKRD12, ADTRP, PFDN2, PRMT9, SMIM30, BCAS2, UPF2, SNRPB, SEPTIN7, NDUFAF3, PABPC1, GGCT, CIRSR, MTHFS, RPL38, CARD19, NDUFAF4, SDHAF3, OARD1, CCL5, RRP7A, PIM1, NUTF2, CYBC1, FLNA, IVNS1ABP, ZSCAN18, SUPT16H, RUNX3, PDCD4, NONO, GBP5, SH3BGRL, MRPS18B, MPHOSPH8, NUDT4, GLS, S1PR4, PSMA4, PIN1, SF1, ATP5MC3, TOB1, LSM6, OGFR, HNRNPA3, G3BP2, COX7A2L, KAT6A, AZIN1, HNRNPDL, NMT2, PRELID1, RSF1, OSER1, CD8B, SUMO1, MED28, MRPL57, STAT3, TRAT1, NARS1, NDUFS6, MSN, ISCU, NUCKS1, STAT5A, GABARAP, EIF2S1, DNAJC9, LSM2, ZNG1E, LUC7L3, RPS29, MPC1, TES, RHOG, CPNE1, SLA, PIP4K2A, RHEB, PFDN1, COX20, COX6A1, HDAC1, PCNP, ITM2A, ATP5IF1, CIB1, CMSS1, HDDC2, SLC38A1, NMRK1, CTSB, ATP6V0E1, KRT10, GPX1, GIMAP1, RNF168, DPM3, DARS1, ARMCX3, RPL10A, ABHD14B, SLFN5, TC2N, GNB5, ILK, IL4R, SCOC, HLA-B, SPG21, SAMD9L, ATP1B3, ZNF706, UBC, PCED1B, PLEKHB2, PCSK7, MT-ND6, STMN3, EVI2A, RPS26, LDHB, RAP2C, COA6, NDUFA13, WDR46, ABCF1, DBI, PRMT1, SPOCK2, BTF3L4, TMOD3, NUP210, PNPT1, CD247, RHOH, AP2B1, WDR82, HERPUD2, VIM, HLA-C, PPIA, SUCLG2, RGL4, CTSS, TMEM258, ERAP2, SUCLG1, NAPA, EVL, ARHGDIA, THRAP3, GRAP2, FAM133B, CDC37, SATB1, ERH, LSM5, RPS19BP1, PSMA5, REXO2, PPIG, PRDX2, CYTH1, PPP1CA, HMGA1, TXNRD1, CD48, EIF1B, EPB41, TNFSF13B, PIM2, YIF1A, DNMT1, CALM2, CNN2, PSMG4, RSL1D1, PTPN1, SH3BGRL3, ENSA, GRK6, ZBTB1, TCEAL8, TBCC, LDLRAP1, DYNC1I2, MRPS16, HIPK1, CWC25, CCDC57, NRDC, ALKBH7, TALDO1, GPSM3, DNAJB1, HDAC2, SEPTIN1, CD69, UAP1, HPRT1, NAXE, CSNK1D, LARS1, NOP16, PSMD7, TIMM17A, ZNF91, ETFA, COX7B, CHMP2B, SOD2, XPC, LCK, RASGEF1B, SUPT20H, TIPARP, RAB27A, RIPOR2, TGIF1, CBX6, SLC25A3, MKRN1, CREBZF, ZNF22, POLR2I, SUB1, SIAH2, THOC7, IFI6, C15orf61, PARP9, MRPS11, NDFIP1, CD2, LTB, REEP5, TRIP12, MT-ND5, RALGAPA1, NSRP1, TLN1, ADSS2, LIMD2, ZNF32, ARPC5L, EPM2AIP1, NUP107, SOCS3, RBM26, PHF20L1, BZW1, NFATC3, GPR155, FYRD1, FOXK1, ATP6V0E2, KLF2, TSC22D4, SSR1, RPS25, RPL22L1, ATP6V1F, RPL7, ARHGAP4, CCND2, CD3G, GPR183, RDH11, NAA50, TXN, CD63, C6orf62, ATP5F1E, MLLT3, UBXN4, RPL23, HINT1, TIMM44, YTHDC1, FBXO32, ANXA7, TRIM22, SNAPC1, RBMX, SDF2L1, NT5C, ITM2C, SGK1, RPL10, TCEA1, MIDN, ATP1A1, HLA-F, AGO2, CLTB, RPL37A, SAMD9, JAK1, HMOX2, IFITM2, CNIH1, RETREG1, FKBP11, RPS19, AIF1, SSBP4, MRPL4, IFIT3, YPEL5, AKNA, DTNBP1, SRP72, AKT2, COMMD7, COPS9, PHF11, ADRM1, GUK1, TUBB, XBP1, FRG1, CFL1, PIK3IP1, PASK, NDUFB1, FAM177A1, RPL6, SERBP1, F8A1, TNIP2
Column: 41467_2022_30893_MOESM8_ESM.xlsx-CD8_Naive-Gene_symbol
Caption: MAST in each of the major cell types and their subcell types (Supplementary Data **5**)  Supplementary Data 5

Paper: PMC9174272 (part 8 of 10)
